Paper: PMC6416464
Source: Rummagene, which extracts columns of genes from supplementary tables. Genes are given as human symbols even where the study used another organism, and not in the table's order.

Column: DML-12-101.nxml--Unnamed_0
Caption: **1**  Summary of CYP inhibition assay conditionsCYP1A2CYP2C8CYP2C9CYP2C19CYP2D6CYP3A4/5Midazolam
Genes (5): CYP2D6 CYP2C8 CYP1A2 CYP2C19 CYP2C9
